Paper: PMC10510117
Gene lists read by software from the paper's tables and supplementary files (Rummagene). Names were converted to human gene symbols, whatever the organism studied; row order is not kept.

Column: 12864_2023_9672_MOESM6_ESM.xlsx-Sheet1-Unnamed_8
Caption: location of OAR24, up to 27 genes were annotated (see Additional file 6: Table **S6**)  Supplementary Material 6
Genes (1854): RHOT2, GIMAP5, SPAG16, HPN, RBMS3, RNF44, HDAC6, AMBRA1, PCTP, DNMT3L, ZBTB7C, ATP6V1B1, GPC1, IGSF8, CYGB, SLC12A4, ST3GAL2, TCEA1, MKKS, SHISA4, SLC9A9, SECTM1, ADAMTSL4, QKI, TSHZ1, CA4, ASPA, EPHA1, MUC5B, RABEP2, ASPG, FLYWCH1, SH3GL3, HSF1, TMEM52, SH3BP2, OTUD3, HECTD4, PRKAG2, SHKBP1, ZBTB45, MDFI, DCAF13, STUB1, TPCN1, DMPK, ADGRE3, CFAP58, KIF1A, NAPRT, CHID1, CAMK2N2, LZIC, SSNA1, EMC10, KIF26B, ZFYVE28, PRM3, OXT, CBLN1, DOCK2, CIRBP, COL9A2, PPP3CA, CARD11, FASN, RNF4, FAM76A, GDPD4, IFFO1, NSMCE1, GALNT13, KRT82, SIX4, AURKC, CD151, KNDC1, FST, ZKSCAN8, LHX1, OSBP2, SH2D7, TACC2, ACKR3, TTYH1, ACE, FKBP5, ITPKB, ANKMY1, CBARP, ZNF836, PCDH15, TUSC2, OR10Q1, APOL2, PRPS1, TMEM184B, RAB40C, EPHB2, ATP13A2, TRAPPC9, WDPCP, OR52N5, BEGAIN, CDR2, KRT16, GTF2IRD1, JOSD2, COBL, DLL3, PEX11G, SHARPIN, NBPF4, PYCR3, ZNF365, CRIP2, LRRC7, ERFE, PHLDB1, PSMC1, LETM1, MFAP4, KASH5, PPFIA1, EGFL7, ANKRD39, MRPS34, LONP1, OR52E4, NECTIN4, ZNF335, ALDH3B1, EEA1, ZBTB42, PUSL1, TSPAN32, RTN4R, CASKIN2, PRSS56, DNAJB8, ALX4, MMP9, ADAM11, MUC3B, MED4, EGLN2, PTPRH, SLC12A9, PET100, CTNNA1, OR10C1, NLRX1, PRSS35, PTPRN, MRGBP, HNRNPA3, FOXJ1, PITPNM2, OR8G5, FRMD8, ABAT, RAB3C, ADGRA2, SPHK1, SLC17A7, TMEM94, SOX11, OR2B2, OR10G4, SLCO5A1, PKN1, MTIF3, ARL8A, SH2B2, MGAT5, NAP1L1, HSD11B1L, FER1L5, REC114, CIAO3, ACAA1, BCL3, CAPN12, TECR, CIMAP1A, UTS2R, ELL, RIMKLB, MEAK7, PGAP1, SHMT2, CEACAM5, GLB1L3, COPG2, NXT2, INSM1, GPRC5C, NPC1, LMTK3, INPP5A, ZNF511, MVD, HSP90B1, MKX, HLA-B, SEZ6L2, GAS6, D2HGDH, LRRC3, PRKCSH, CDK5, RTN4RL2, RNF112, CNDP2, LY6D, OR6B2, STAB1, EPN1, KCNC3, FBLIM1, EPHB6, LTBP1, TONSL, OR51Q1, AP3D1, DDX31, SHANK3, ETNK2, OR4N5, DAB2IP, NME3, CCNB1, ADRM1, MARK4, BCR, BCO2, EN2, RAB11FIP1, FAM32A, ISOC2, GSC2, NECTIN1, GSN, RAC3, PRDM5, SERPINB6, GIMAP8, LCNL1, RPL23A, SPTLC3, STARD9, SACK1H, MICB, RPL3, SIGLEC5, CD163, C6orf58, ANO10, ADGRF3, ADAMTS12, PLXDC2, PNMT, HMCN1, CNOT9, MRPL52, PPDPF, SNN, ZNF687, UGGT2, SEZ6L, RPP25, FAM168A, SUGP1, RPS6KA4, SMU1, MRPS2, BCAM, IFI27L2, EML3, OSBPL5, PEX14, RNPS1, TPPP, PDE4DIP, ABHD15, HIPK4, EPAS1, MAPK11, MROH5, YWHAQ, SEC61A1, ZNF787, GALE, TGFB3, UGT2B4, WDR25, TOM1L2, ABCA3, KCNH8, PRRG2, TRIM59, INPP4B, GBP2, ICAM2, TMEM80, TOLLIP, TERB1, FBXL16, ZNF512B, RALGDS, BLM, SPPL2B, MYO1D, ATXN7L1, IRF2BP2, MYBBP1A, MRGPRF, ONECUT2, PCDHA10, PABPC4, SETD1A, STXBP5L, C1orf87, IFITM5, ALK, SERPINA6, ARVCF, ITPR1, OR7A5, ADAM2, TRAF4, PIDD1, SIGLEC14, LAMA5, MOGAT3, ING5, PRKCA, B3GAT1, CPTP, THRA, FAM13C, SSC5D, ZBTB9, GBGT1, MYO15B, TPCN2, LRRC14, HK2, CHPF2, MYO19, TULP1, ULK1, SENP6, FLT4, MDM2, FAM234A, POR, HSPA8, NAPSA, AMPD2, MRPL28, RPS9, NMUR2, WNT7B, PRR12, UTP14A, KCTD5, OR10A5, TROAP, EPB41L5, ROBO3, HDIP1, TMEM38B, OR5F1, TBC1D22A, TCIRG1, KIF25, TRIM28, PIAS4, TRB, UNC5A, LRRC45, OR56B2, GRIP1, AMN, RNF215, MX2, OTOP3, PNPLA7, GATD1, SLC27A5, CAMKK2, TAS1R3, CORO1A, PFKP, B3GAT3, CNTN2, LGALS9B, SH2D6, DENND1B, ST6GAL1, NUDT15, RAET1E, ZNF211, KIF24, NELFB, ARID5A, PAGR1, RAMP3, ITLN2, B4GALT5, PLA2G2D, CBX1, DCHS2, GJC2, TSPO, GSR, IRX2, MCAM, STK4, CTSB, CRTC1, TLR1, FBRS, TH, PSMB10, WDTC1, EXD3, DMBT1, P4HA1, CENPX, BICDL2, SERPINE1, EFR3A, OR8S1, TNFRSF9, PPARD, TGFBR3L, SOX9, HRH3, TMEM131L, SEMA4A, ITM2C, CHLSN, DUSP8, PTP4A3, STKLD1, LILRB3, TESMIN, SH2D3A, NBEA, CTXN1, BCL11B, EXOSC6, PIP4P2, CLDN10, PIK3R5, NAA38, CFAP92, SERPINF2, SIX3, NUDT14, DRC11L, SH2B1, NSMAF, PTGR3, XIRP1, ARPC2, GZMH, MXRA8, EEF1D, COL11A2, PITPNM1, CFAP100, LGALS9, USP20, WDR81, BIN1, ADAM8, MYRF, NTN5, PCCB, EVI5L, ATP2A3, SEMA6A, OR2AP1, LTC4S, TEAD3, NFKBIB, CHCHD4, TNFRSF10A, SLC6A19, CASTOR1, KRCC1, GBP6, NT5DC4, FOXD1, BRD4, WDR97, ABI3BP, GARIN5A, SSU72, SLC39A4, MIB2, LRP1, FAM194C, AGPAT2, CCDC86, ILKAP, OR2A7, DPPA3, RELT, KRTAP10-6, MEN1, VGF, KDM5B, AIP, TPPP2, DCPH1, DOCK1, ERGIC1, TSNARE1, ESS2, UQCRC1, NUMA1, TMEM201, STAC3, SLC2A3, TMEM176B, OR52N1, PI4KB, SLC33A2, AHCY, ROBO2, VAX2, DLG1, POLD1, WNT3, PLXND1, PLEKHM2, MAD1L1, GARIN5B, ACTN3, CDHR5, MYO7B, MAZ, UPB1, FNBP1, PTPRE, RAB36, SMURF1, ACAD9, FMO3, ZNF736, ADAMTS19, RFNG, ADGRB2, ETFB, XYLT2, SLC67A1, IMPACT, OSBP, EIPR1, CDC42BPB, DGKZ, LSP1, JMJD8, NELL1, KLF15, TMPRSS13, TMEM89, CTSZ, TMEM176A, PLIN4, TNFAIP2, TEAD4, RNF13, TALDO1, SYMPK, LDLRAD2, ICE1, PPARA, SCGB1C1, IL9R, PTPRG, RABL2A, SLC4A2, H1-8, MROH1, TTLL12, BRME1, COL6A5, SPEG, OGDHL, RIN1, ZDHHC8, HSPB7, CSAD, VASH1, ZDHHC24, COX19, C4A, MYMK, SPIC, H6PD, CA10, METRN, RELB, WBP11, TIMM44, PXDN, SBK1, CYP26B1, EPS8L2, CERS6, PRKD2, KYAT1, OR6B1, ZHX3, SIGLEC12, SYNPO, LARS2, SELENOO, TACR3, EVPL, TUBGCP6, NLRP5, NRARP, GIT1, NR5A2, SRRT, ARHGAP20, USP35, EHMT1, LILRA6, PLEKHG2, GUCY1A2, CCSER1, RCE1, GBP1, OPRM1, B3GALT6, GBX1, PHF21B, LIF, UBALD2, GGT5, TRAPPC6A, ABTB2, RGMB, PRODH, TNFRSF12A, RPL10, FBXO27, NCAPD3, ZC3H12A, RNF212, DGLUCY, CD48, OSM, LDB1, RFX1, SLC25A1, NCSTN, DOK7, NAT14, EFHD1, CTDSP1, TBP, SLC17A9, FILIP1, ASCC2, ADAP1, CAMK2B, EEF1A1, SLC27A3, KCNT1, ZNF503, CACNB3, EEF2, NR4A1, CCER2, FBN1, RIPOR2, GPR37L1, SPIB, LIPN, OR5AN1, P3H1, TFEC, TARM1, MRPL1, OPLAH, RPUSD1, SIL1, SMTNL2, SGCD, FBP2, CCDC150, DDX21, BCL11A, AGO2, GAPDH, ARHGEF3, NLRP6, IPO4, PTH2R, OR6M1, RBM38, MAPK8IP2, ATP2A1, CUL2, SMPD1, ABCA2, MYCN, CCL17, PLXNB2, WDR86, DTX4, DENND6B, PCDH7, NTNG2, MKNK2, CYP21A2, THEM6, CCND2, SPRYD3, PAXX, DNTTIP2, MUC5AC, CCDC85C, CCDC57, LIG1, ASCL2, ADH4, FAM222A, NACC2, OR7A10, MAF1, MPDZ, MYH14, KCNH7, DHX30, DGAT1, P2RY11, CHRNA10, DIS3L2, ANAPC10, UBE2M, EIF3G, LSS, IFITM3, TERB2, GTF3A, AKAP1, MAP1A, MRRF, GRM1, TFIP11, ART5, PPP1R18, APOL3, OR52H1, CRACR2B, KIFC1, OR9G4, MMP15, TMEM59L, PBX1, INTS3, MRPL4, RUNX2, RBIS, CDK5RAP2, NKX6-1, CLOCK, TOR4A, PTPN7, ULBP3, CRYZ, RUNX3, TMUB1, COL4A1, OR2B8, PRX, ZNF507, CCDC18, NTRK3, MNMIP1, PHF10, SOX10, THSD7B, SLC6A12, CLEC11A, ASS1, PTPN23, REPIN1, SOX13, PIK3C2A, ECI1, S100A3, SNAPC2, ADSS1, IGFN1, AP1S1, BNIP2, ZNF394, SPSB3, ZBTB7A, LMF1, GPR108, JAK1, OIP5, RGS11, BRD9, FRMD1, OAT, HLA-A, RBAK, GPR132, PIK3CD, OR2H2, BAIAP2, WDR24, NBPF3, VOPP1, IFRD2, HAND2, APLF, TADA2A, TRIM46, BRICD5, SH3BP1, RERE, EEF1AKMT4, CENPM, OR2A12, OR6C4, AMIGO2, CLUH, KLRC1, SLC6A9, NOL4, OAS3, CCDC157, WDR90, ZFP28, SOX2, ATRNL1, TNNT2, SLC7A5, VARS1, TRA, GRK5, FADS2, FNDC1, RAB35, LRRFIP1, OR10AG1, VNN1, DCTN2, RAB11FIP4, GPR35, ACADVL, CATSPERE, CXXC1, ITCH, NDUFS8, SETD6, GNA12, OR1L4, AGAP1, OR51I2, PLEKHA8, PLXNA1, BET1L, TMEM271, OR10G3, CCDC12, ZC3H18, GYS2, FAM131C, GNAS, LY6E, ENGASE, ADAMTSL2, BAIAP3, ATP5ME, ZNF444, MFAP2, ESRP1, FERMT3, PCDHA13, SLC37A2, COPS5, NDOR1, OR10H2, DNAAF4, TMEM88, PGAP3, PSTPIP1, IFNW1, MAP1S, EEF1B2, CENPF, SBF1, KRTCAP2, DHX40, OSGIN1, NKX6-2, CDH13, NET1, SAFB, INS, NOP53, PABPN1, NUP188, SETD1B, POLD2, OR52N2, MAN1B1, FAM180B, ADRA2A, COL7A1, COL2A1, PIEZO2, KMT5C, SNX9, PKP1, ARHGAP33, ADAMTS7, COMMD10, LSM7, RAD18, MICU1, CABP7, KLHL30, ZNF703, TAF4, NEU4, CPSF1, SLC16A14, GRIN2B, PCDH1, SHH, SLC19A1, VWCE, C17orf107, TMEM129, ADORA2A, SLC43A1, LTBP4, PRR35, NBPF6, ACVR1C, SLC43A3, CCDC188, EVA1B, SREBF1, COG5, FOXF1, GUSB, GPR27, UFM1, PVRIG, FLOT2, EXOC6B, OTOS, ADGRA1, CNOT3, PARP4, SYT2, DGKD, RGS12, OR8K3, TP73, TXNDC17, DNAJC5, TAGLN2, PDZD7, STK11IP, COL16A1, COX6B2, OR1J4, GORASP1, TMEM184A, KLC3, RASGEF1C, RBPMS2, SLC7A3, CANT1, DUOX2, ACADM, EMILIN1, CCDC171, GFI1, PCNP, DHDDS, TREML2, CLCNKA, KIF3A, DCUN1D4, GTF3C1, KCTD1, LYPLA2, GCGR, SAMD9, SLC45A3, SMG5, IRS1, SLC11A1, MLXIP, HRC, PTPRC, CACNA1H, IGSF9, LRRC24, NSMF, KMT2A, MMP14, CFAP74, NBL1, HNRNPA2B1, SDF4, TRMT61A, NISCH, SLC75A1, HK3, PHF1, HSD3B7, MAN1A2, LCN6, APMAP, MAP4K2, LIMS2, UGT8, TMEM63B, RPL7, MCPH1, DCAKD, TUBB4B, OR6C1, MAN2A2, SERPINB3, NAALADL2, ZNF628, NEIL1, NACAD, EXOC2, ARL2BP, SMPD3, INTS9, DOCK7, CELSR2, EHD2, ART1, PBX2, PREP, PKN3, HID1, FGFR3, SEC24A, SH3GLB2, TFAP2A, CSF3, ORAI3, CYB5D1, RAPGEFL1, MICOS13, CASTOR2, HDAC9, AKAP8L, AIRE, PSMD11, RGMA, BHLHA15, SLC2A5, GAL3ST2, NAV1, COMT, C3, AGPAT4, GNA11, RALGPS2, LAIR1, SOX18, SH3BGRL3, PRTFDC1, AHRR, PDCD1, MINK1, KCNQ4, CST7, INTS11, RNPEPL1, SLC6A18, ROGDI, CCDC51, SEMA4C, SH3GL1, RIC8A, VPS45, NPRL3, SLC40A1, INPP5K, CDK5R1, DNAAF1, CYBA, SLC7A1, CCNE2, PTPRN2, TMEM256, MYO18A, WFS1, MMP25, BMP4, ITPRIPL2, DUSP22, SENP7, LSM4, EFCAB6, WFIKKN1, NCOR2, CDHR1, SORCS2, PUF60, ACD, ATP5F1D, EMX2, GIMAP7, NOP14, CRIP1, IGHMBP2, TSSC4, TEN1, CYC1, NEK8, TNNT3, SCUBE1, LYPD2, FUBP3, SNORC, ARHGEF5, FLNC, MARK2, PRPF6, ROPN1L, GET4, NF2, RPL28, FTCD, GRID2IP, HCFC1R1, RFX8, LFNG, IRF8, CTNNA3, PCBP3, TRIP10, CEP170B, MRPL23, MTHFD2L, KDM7A, NHERF4, ADORA2B, ZNF264, COPS9, CDK3, MAPK7, SELENOM, PDE6B, SLC3A1, ELFN1, TLR9, GALNTL6, NECAB2, PLCG1, LSMEM2, ZNF496, CYP11B1, IMPDH1, ABCC4, ZCCHC2, CFH, CNTNAP5, PISD, ADM, SHISA7, PARP10, SMTN, INPP5D, BAIAP2L2, PSKH1, NOBOX, EZR, PARP14, CRMP1, ACSL1, DMRTA2, UBE2I, SLC22A10, AHNAK2, KCNJ9, GMDS, ADAMTS3, SLC12A1, PPP2R1A, CCNK, ROM1, RSF1, SETDB2, ADARB2, APBB1, ANKRD11, SMARCD3, PTGDS, HMGB1, KIAA0753, SCLY, CD300LD, POLE, WASHC1, AQP5, BICD1, HDAC10, PHLDA2, DDIT3, TEDC1, XIRP2, MAPK12, LRRC74A, THOC6, SLX1A, IL11, IQUB, GSTM1, PCDH9, TM4SF18, OR2G3, CLSTN1, PRAMEF12, THYN1, AZIN1, LYNX1, GIMAP1, SCN1B, GLIS2, EIF4E2, DSCAM, ZNF616, MAF, TMEM238, MLH1, RPLP2, FCER2, DUOXA2, ARHGEF18, PHF21A, RP1L1, AP5B1, OVOL1, SIK1, TMEM179, SORCS1, ARHGAP30, ENDOU, ADGRB1, MKRN1, LARGE1, SIVA1, RWDD3, OR5C1, HINT1, SLC26A6, GIMAP4, INCENP, ZNF583, BAHCC1, TMEM144, LIPF, CPT1C, FER, INO80C, COL14A1, UAP1L1, SERPINB11, MYO1C, TYK2, ADM2, TNS2, TSLP, SIRPA, SDK1, QRICH2, RPL30, CACNA1A, DIP2A, MYBL2, LPIN3, CASP14, MED24, PAK4, P2RY14, SEMA3B, PDE11A, SCNN1B, OR2A1, CLDN9, TM9SF1, SNRPD3, TNK2, NOTCH1, OR6C2, DRD1, ZNF181, RORC, GGA1, CYP4F22, CD38, CSRP1, GNB2, CLIC3, VCAN, IGDCC3, MZF1, KLHL1, TRIM69, PRDM12, MOCS1, GIPC1, PIEZO1, RAI1, UBE2J2, ATP6V0E2, KLHL22, CAD, LRP11, CFAP46, TXNDC16, ZMYND8, P2RX2, UBE2QL1, FBN3, SPEN, GABRD, FGF3, POU5F1, PPP6R2, FXYD1, PCSK2, NKAIN2, CYP2C18, LZTS2, CSNK1D, NMD3, FOSB, HJV, UBTFL1, MSH2, PIERCE1, GPNMB, RPL23, NKX2-2, CNTN5, TCF7L2, CELSR3, GRK2, ZNF827, ATP1A3, SLCO3A1, KIF2B, PANX1, GLUL, ECEL1, ZFTRAF1, TPRA1, ADCK1, SLC35H1, CYP2W1, TTLL8, AP2A2, PXN, NR2F2, BRF1, OR5W2, GBP3, IRS2, ZFP36, PPP6R1, ESPNL, BCL9L, ZMAT4, KAT6A, RBFOX3, FNDC10, ACKR1, BARHL1, ADGRL1, SMIM10L1, PRR36, LGI4, POU3F2, DYNC1H1, HPS1, KCNG2, TRIM5, KMT2C, ABCB1, COL19A1, PDLIM7, LRP1B, KATNIP, PNPLA2, IRF7, PMF1, ADCY2, IFITM1, CLN6, BICRA, KIAA0232, CPZ, MEIOSIN, KDM6B, GLB1L2, SEC23B, C8orf74, ATP9B, TACC3, GPS1, CSMD1, ANP32A, GRM8, ELFN2, TMEM255B, SIM2, SMARCA4, ADGRE1, ZBTB18, NCAPD2, LOC102723407, SHC4, GNAO1, TSSK2, SCNN1D, VPS16, CBX3, PCIF1, FCSK, SEMA3G, EME2, STK10, TCF4, AGAP3, PRR7, METTL26, STXBP2, AHDC1, STK40, ISYNA1, DSCAML1, EPPK1, SOCS5, RAPGEF1, SPAG1, COMP, FUT7, GIGYF1, AFDN, CDK2AP1, PDS5A, DUXA, LHX9, MICA, ST14, ASNSD1, STX1A, KHDRBS2, C4orf54, CLDN6, PRAMEF8, DNMT3B, LIM2, FBXL19, KRT17, UGT1A7, AKAP7, BBS9, TM6SF2, TNNI2, SARS2, DOCK10, GLI4, ASTN2, VPS28, MLLT1, GRM7, FAM131B, CUX1, GGT1, RAB22A, GUK1, SELE, DAAM2, PPFIA2, EPHA8, IL6, DEFB4A, GPAT2, GLRX, OVGP1, TUBA8, LRRC61, PC, MIER2, PROM1, POLRMT, SSBP4, WDR4, RPL5, EDIL3, ASIC3, PLEKHG3, NLGN2, CD5, CHCHD7, DHRS13, ALPI, NYAP1, SFT2D1, RHOBTB2, CAPN1, OLIG2, AQP12B, CACNA1B, SLC49A3, MAP4, MPG, ACADS, ZMAT5, GIMAP6, HLA-DQA2, CARMIL2, STRN4, TUBA1B, C20orf204, ADCY5, DOK4, HAVCR1, TNFRSF18, NTN3, FOXH1, PNP, CEL, WFDC2, ZNF385B, HUNK, VPS51, CHTF18, PMM2, ZNF469, NFATC1, SFRP1, FLT3LG, HEPHL1, POLR2L, MVB12B, TFAP2B, AEBP1, CEACAM6, SMC1B, RANBP1, ARHGEF1, STRBP, B3GNT7, DNASE1L2, C6orf132, MYOM2, CPT1B, LMF2, PLCXD3, OR8H3, TANGO2, IGF2, CD177, TRAPPC5, SALL2, OR52N4, TRPM5, ERCC2, ASCL5, TNNI1, AGRN, RAB3IP, ZNF213, MICAL3, LMTK1, DGCR8, AKT1, ASIP, PDIA2, BCKDHB, NBEAL2, RORB, RTL1, CTBP1, GPT, CKB, PTPA, CTU2, COL4A2, CYP2C9, SPEM1, RECQL4, GAB2, CTSD, ACAP3, PTGDR2, TTC29, OR2T7, TSSK1B, NPDC1, UBXN11, SMIM13, FASTK, C8orf82, PIK3R4, TREH, DUSP28, KLHL25, CPLX1, EPHA10, NDUFB7, HSPG2, GABRA5, MPP7, EPB41L4A, MLST8, IFNA14, IGFBP2, CCDC88B, SLC9A3, SSH1, CEACAM1, FMN2, GSK3A, GNAI2, PCDHGA3, KIAA0930, CTSF, TMEM120A, DLEC1, OR5T1, NR2F1, PHLDA3, NSG1, TDRD3, RECQL5, CHCHD6, RSPO2, OR7A17, OR51B5, ADH6, TRA2A, SNAI3, OR2G6, DEAF1, JARID2, HS6ST1, SCN4A, PFKL, TRPV6, P4HB, PHRF1, CLDN19, TENT5A, UCKL1, USP17L13, NINJ2, DDA1, GFUS, HMX3, SSTR1, SFI1, PPP5C, EIF3L, QRSL1, CRPPA, EMILIN3, RPS2, DUS1L, CORO7, ENTPD2, CFAP61, GASK1B, AGBL1, SLC39A5, DDR1, CD46, C14orf180, TLCD1, DISC1, ADGRE2, TM7SF2, KCNH2, AVP, GRN, XXYLT1, RAPH1, GPR162, MSI2, AHNAK, SEPHS2, MRAS, IMPG1, TRAF7, CA1, HAND1, RTP4, MAN2C1, KCNK9, CLPTM1, RASGEF1A, ARRB2, ASPHD1, ADGRD2, DCT, KCNQ1, TSR3, GSX1, CAPN10, DCST2, NFATC4, ANTKMT, CASZ1, SUSD2, OSBPL7, OR2I1, PRR14, EIF4B, PDCD1LG2, NR5A1, DGCR6, THSD7A, CLEC16A, ASAP1, LMX1B, OR6C76, PTGER1, GPR20, NRL, SND1, TRABD, TIE1, PLPP2, TCAP, DBN1, SPACA6, ACAD8, SIX5, DRD4, B4GALNT4, PATZ1, SNRPN, MED10, CAMSAP3, MTA1, BOP1, CD1B, NPHS1, CERS3, ASB10, PGGHG, UBE2N, CTCFL, CASP4, CCDC8, ATP2B4, TBX19, PILRB, MALRD1, DIO3, TNXB, PRDM7, NUDT8, PANK1, IGF1R, ACTN4, MCF2L2, CLCN1, LBR, VIT, PRKACB, DGCR2, JPH2, CBX4, GH1, HOOK1, TMPRSS15, C19orf81, UBR4, PMEPA1, GLRA3, CDX2, MASP2, APLNR, UBE2O, BRI3, CACNA1S, TWF2, CYB5R4, OR5D18, CELF3, OGFR, ALB, NTN1, SCAP, ACVR2B, DACH1, COL9A3, TRAP1, MAGI3, ARHGDIG, C1orf159, MX1, ABCB8, SPATC1, TAFA5, DCAF15, CRB2, GAREM2, PLXNB1, RNF166, VPS37B, TTC7B, PEBP4, KDM8, ZFPM1, FOXA2, HDGFL2, PAK5, IKBKB, SIGLECL1, C1QTNF12, U2AF2, MYADM, NCAPH2, STK11, DBX2, SLC22A9, TECPR1, GSDMD, MIOX, CCDC24, STARD3

Column: 12864_2023_9672_MOESM9_ESM.xlsx-Sheet1-Unnamed_8
Caption: that 41 genes exceeded the threshold in the two breeds (Additional file 9: Table **S9**)  Supplementary Material 9
Genes (37): OR52N4, PIAS4, OR56B2, OR52N2, CD1B, CYP2C18, CORO1A, ABCC4, HNRNPA2B1, GUSB, IL9R, PPFIA1, OAS3, LIPF, RNF215, DMBT1, ASPA, TFIP11, OR52E4, SLX1A, XIRP2, HAND2, DBX2, ZBTB7A, ATP9B, NACC2, ANO10, PRKD2, CCDC157, OR52N1, ABCB1, EEF2, CA1, SMIM13, SMIM10L1, OR52N5, STRN4

Column: 12864_2023_9672_MOESM10_ESM.xlsx-Sheet1-Unnamed_8
Caption: statistically significant differences (p value < 0.01) among the varieties (Additional file 10: Table **S10**)  Supplementary Material 10
Genes (26): OR56B2, PRKD2, OAS3, CCDC157, IL9R, ABCB1, GUSB, OR52N4, OR52N2, ABCC4, OR52N1, DBX2, OR52E4, XIRP2, NACC2, PPFIA1, CYP2C18, STRN4, ANO10, ASPA, CA1, SMIM13, HNRNPA2B1, EEF2, OR52N5, RNF215
